Paper: PMC5126782
Source: Rummagene, which extracts columns of genes from supplementary tables. Genes are given as human symbols even where the study used another organism, and not in the table's order.

Column: genes-07-00096.nxml--Domains
Caption: 1890–1940 and one Post–SET domain at position 2066–2082, as previously reported (Figure 1A,B and **Table 1**)  Locations of functional domains in NSD1PWWP1NLS1NLS2NLS3PHD1PHD2PHD3PHD4PWWP2AWSSETPost-SETPHD5
Genes (9): EGLN1, EGLN2, EGLN3, HDGFL1, JAG1, P4HTM, PSAT1, PWWP2B, SET
